Paper: PMC8867114
Gene lists read by software from the paper's tables and supplementary files (Rummagene). Names were converted to human gene symbols, whatever the organism studied; row order is not kept.

Column: main.nxml--Alternative_IDs
Caption: FLAG. The immunoprecipitated products were then analyzed by mass spectrometry (MS). As shown in **Table 1**  Subunits of NSL complex were identified by MS analysis of FLAG immunoprecipitated products from U2OS overexpressing FLAG-tagged PHF20 or PHF20L1Coverage (%)PHF20PHF20L1KANSL1KANSL2KANSL3KAT8WDR5HCFC1OGTMCRS1
Genes (10): HCFC1, KANSL1, KANSL2, KANSL3, KAT8, MCRS1, OGT, PHF20, PHF20L1, WDR5

Column: mmc1.docx-0-Alternative_IDs
Caption: Supplemental Tables S1–S2
Genes (22): ACO2, AMY1A, CALU, CCT6A, CHD1, COLGALT1, DSCAML1, GATAD2B, GDI2, GTF3C2, GTF3C4, MAGED2, MTG1, NUP155, OBSCN, PHB2, PSPC1, RNMT, RREB1, SAFB, SLCO1B1, YBX3
